Paper: PMC11672785
Gene lists read by software from the paper's tables and supplementary files (Rummagene). Names were converted to human gene symbols, whatever the organism studied; row order is not kept.

Column: animals-14-03702.nxml-Table_2-Name
Genes (6): CAT GCLC GCLM HMOX1 NQO1 SOD1
